Paper: PMC9382762
Source: Rummagene, which extracts columns of genes from supplementary tables. Genes are given as human symbols even where the study used another organism, and not in the table's order.

Column: 12957_2022_Article_2713.nxml--Parameter
Caption: CXCRs correlated with overall survivals on log-rank test was examined using Cutoff Finder (CXCR1: 0.**2**)  Univariate Cox proportional hazards regression analyses of CXCR members and clinical features in HNSCCHazard ratioAgeGenderGradeStageCXCR1CXCR2CXCR3CXCR4CXCR5CXCR6CXCR7
Genes (7): ACKR3, CXCR1, CXCR2, CXCR3, CXCR4, CXCR5, CXCR6
